Source: Rummagene, which extracts columns of genes from supplementary tables. Genes are given as human symbols even where the study used another organism, and not in the table's order.

Genes (29): ABCF1, ADIPOR2, ARHGAP1, CAV1, CDK2, CFHR4, COL1A2, COX6C, CST3, DYRK3, HSPA8, KRT5, MED12, NR1D1, NSA2, NT5DC2, OPN1MW2, PAK1, PCNA, POU3F1, RAB4A, RPL13A, RPL22, RPL28, RRM2, SLCO2B1, SNRPB, SOX2, TCAP
Column: es3c10543_si_001.xlsx-Common_DEGs-Gene_Symbol

Genes (150): ABCB4, ABL1, ACBD3, ACD, ACMSD, ADGRG6, AKAP8L, ALDH1A2, ANGPT1, APLN, APPBP2, ATG12, AVP, BANF1, BDH2, BLVRB, BMP6, C5AR1, CA8, CAMK4, CAST, CDC26, CDH1, CDK5, CEBPA, CEBPZ, CEMIP2, CENPE, CHN1, CHRNA7, CKS1B, COL8A2, CPSF4, CTNND1, CYBB, CYC1, DAXX, DAZL, DECR1, DHX15, DNAJB14, DPYSL3, DUSP11, EEPD1, EMP1, ERO1B, ETFA, ETFB, EXOSC8, FBXO21, GAA, GAL3ST4, GATA6, GFPT1, GMPR2, GNAI1, GNAI3, GPATCH8, GUCY1A1, HADHB, HCRTR2, HDAC6, HIKESHI, HK1, HOOK2, HPRT1, HSD17B8, ICMT, IGF2R, IGFBP3, IL10RB, KIF4A, KLHL13, LPGAT1, MAPK9, MED21, MELK, MICAL1, MMS22L, MOB1A, MORF4L1, MRPL12, MRPL15, MSRA, MVP, MYH10, NAB2, NDUFA1, NES, NFKB2, NIPSNAP1, NOD1, ONECUT1, P4HA2, PDS5A, PIK3CA, PLP2, PLXDC2, PNKP, POLH, PPCS, PRKAA1, PROS1, PRPF4, PSAT1, PSMC6, PSMD3, PSME1, RAB21, RAP1GAP, RBM19, RNPS1, RPL19, RPL35, RPS27A, RRAGA, SALL2, SEMA5A, SERINC5, SKIC2, SLC35A1, SLC5A1, SLIT2, SMOC1, SOD2, SOX13, SPDEF, SRP9, STEAP4, STK11, STUB1, STX16, SUMO1, TACC3, TALDO1, TCEA2, TECTA, TET1, TK1, TP53BP1, TPM1, TUBB2B, TYMS, UBE3C, USP22, USP6NL, VAMP2, VEGFD, WDR62, ZFAND3
Column: es3c10543_si_001.xlsx-Never_DEGs-Gene_Symbol

Paper: PMC11008580
